Source: Rummagene, which extracts columns of genes from supplementary tables. Genes are given as human symbols even where the study used another organism, and not in the table's order.

Genes (5): G6PD, IDH3G, PKM, SDHA, TAC4
Column: fonc-11-647559.nxml--gene
Caption: sample was examined. Sequences of primers for detecting each target gene are shown in **Table 1**  Primer sequences for qPCRHK-1G6PDPKMIDH3GSDHAB-actin

Paper: PMC8208031
